Paper: PMC5095023
Gene lists read by software from the paper's tables and supplementary files (Rummagene). Names were converted to human gene symbols, whatever the organism studied; row order is not kept.

Column: oncotarget-07-36590-s007.docx-0-Unnamed_1
Caption: significantly associated with PTEN mutation, FGFR1 amplification, HER2 amplification, CCND1 amplification, and CDKN2A deletion (**Supplementary Table S6**)
Genes (17): PIK3CA, FBXW7, FGFR3, KRAS, CD274, KDR, PTEN, SOX2, KIT, EGFR, TP53, CDKN2A, ERBB2, CCND1, AKT1, PDGFRA, FGFR1

Column: oncotarget-07-36590-s002.docx-0-Gene
Caption: KRAS, and single mutation of FBXW7. Details of the identified mutations are summarized in **Supplementary Table S1**
Genes (10): KRAS, FGFR3, KIT, EGFR, AKT1, CDKN2A, PIK3CA, PTEN, FBXW7, TP53
